Paper: PMC6590191
Gene lists read by software from the paper's tables and supplementary files (Rummagene). Names were converted to human gene symbols, whatever the organism studied; row order is not kept.

Column: ART-71-351-s001.docx-4-Supplementary_Table_5_Polymorphisms_with_the_lowest_P-values_across_previously_reported_risk_loci_for_CV_disease_in_patients_with_RA_in_our_GWAS
Caption: for Genetic Studies software, which implements the methods described by Skol et al 21 (**Supplementary Tables 1–4**)  Click here for additional data file
Genes (15): TNF SMAD3 TNFRSF11B CD40 ZC3HC1 IL33 IRF5 VDR IL19 MSRA MTHFR NFKB1 MIA3 ACP1 TGFB1
